Paper: PMC10776601 (part 1 of 47)
Source: Rummagene, which extracts columns of genes from supplementary tables. Genes are given as human symbols even where the study used another organism, and not in the table's order.

Column: 41598_2024_51427_MOESM8_ESM.xlsx-1_Upreg_shMfn1TMZ_vs_shMfn1DMSO-Genes
Caption: Supplementary Dataset S4B
Genes (203): ABHD14B, ACAA2, ACACA, ACTG1, ACTN1, ACTN3, ACTR3, ADAMTS4, ADH7, AK1, AKR1B1, AKR7A2, ALAD, ALDH2, ANGPT2, ANLN, ANXA1, ANXA2, AP1G1, APOD, ARHGDIA, ARPC1B, ATG3, ATIC, ATP1B3, ATP5F1B, ATP6V1A, ATP6V1H, BCAP31, BLVRB, BPNT1, C1QBP, CA6, CAB39L, CALR, CAMK2D, CANX, CAP1, CAPNS1, CAPZB, CASP8, CBR1, CDC42, CKM, CLTC, CNOT12, CNPY3, CP, CRKL, CSRP1, CTBP2, CTSD, CUL3, CUL4B, CUL5, CXCL10, CYB5R3, DCTN3, DCXR, DKC1, DPYSL2, DYNC1LI1, EIF5B, ERO1A, ETFA, ETFB, FAH, FARSA, FIS1, FKBP9, FLNA, FN1, FNTA, GANAB, GBE1, GCLC, GFPT1, GIT1, GMDS, GMPPB, GNA11, GNB1, GNB2, GNPDA1, GOT2, GSN, GSTM1, GSTM2, GYG1, HADHB, HEXB, HIBADH, HMOX1, HPRT1, HSD17B4, HSPA5, HSPD1, HYOU1, IGFBP7, IL1RAP, IMPA1, ISG15, ITGA6, KPNB1, L1CAM, LCN2, LDHB, LGALS3, LGALS3BP, LGALS9, LIF, LNPEP, LTA4H, LYPLA2, MAPK14, MAPK9, MASP1, MAT2B, MCM7, MDH1, MDH2, MOV10, MTAP, MYDGF, MYL6, NAGLU, NCALD, NCAM1, NCBP1, NDRG1, NECTIN2, NEDD4L, NEK9, NPLOC4, NQO2, NSF, NUDT9, OAT, P4HB, PARK7, PDIA3, PDXK, PGK1, PGM2, PHB2, PITPNB, PKLR, PLA2G15, PLTP, POGLUT1, PPIA, PPP2R1A, PPP2R5D, PPT1, PRDX2, PRELP, PRKACB, PRKAR1A, PRKCSH, PRKG1, PROS1, PSMB6, PTPN11, QDPR, RAB1A, RAB2B, RAB7A, RAB8A, ROCK1, RPLP0, RPS28, RTN3, SEC23A, SERPINE2, SERPINH1, SLC25A5, SNX3, SORD, SQSTM1, SRC, ST3GAL4, SUMF2, TF, TIMP2, TINAGL1, TLN1, TPR, TRAPPC3, TUBA1C, TUFM, TXLNA, UBA1, UBE2V1, UBE2V2, UGDH, UGGT1, UGP2, VAMP8, VAPA, VASP, VDAC1, VDAC2, YAP1

Column: 41598_2024_51427_MOESM8_ESM.xlsx-1_Upreg_shMfn1TMZ_vs_shMfn1DMSO-Unnamed_9
Caption: Supplementary Dataset S4B
Genes (203): ABCE1, ACAA2, ACACA, ACADL, ACP6, ACTC1, ACTN1, ACTN3, ACTR2, ACTR3, ADAMTS1, ADH7, AKR1A1, AKR1B1, ANLN, ANXA1, ANXA2, AP1S1, AP2M1, APOD, ARHGDIA, ARPC1A, ARPC1B, ASL, ATIC, ATOX1, ATP1B3, ATP5F1B, ATP6V1A, ATP6V1B2, ATP6V1H, B3GNT2, BPNT1, C1QBP, CAB39L, CALR, CAMK2D, CAP1, CAPNS1, CAPZB, CASP8, CBR1, CCL5, CCN2, CDC42, CHORDC1, CKB, CLASP1, CLTB, CLTC, CNBP, CNN2, CP, CPE, CPOX, CRKL, CRLF1, CTBP2, CTSB, CTSD, CUL3, CUL4B, CUL5, CYB5R3, DARS1, DCTN3, DKC1, DPYSL2, DYNC1LI1, DYNC1LI2, ECI1, ECM1, ENAH, ETFA, ETFB, FAH, FBXO2, FLNA, FN1, FUCA2, GANAB, GBE1, GCLC, GCLM, GFPT1, GIT1, GMDS, GNA11, GNAQ, GNB1, GNB2, GOT2, GRPEL1, GSN, GSTM1, GSTP1, GUSB, GYG1, HADHB, HEXA, HEXB, HMOX1, HPRT1, HSD17B4, HSP90B1, HSPA5, IL1RAP, ISG15, ITGA6, KPNB1, L1CAM, LDHA, LMNB2, LNPEP, LTA4H, M6PR, MAPK14, MAPK9, MASP1, MCAM, MCM7, MDH1, MOV10, MPRIP, MYH10, MYL12A, MYL6, NANS, NAPG, NCAM1, NCBP1, NEK9, NQO2, OAT, P4HB, PARK7, PGLS, PGM1, PKLR, PLA2G15, PLTP, POGLUT1, PPIA, PPIH, PPM1F, PPP2R1A, PPP2R5D, PRDX2, PRKACB, PRKAR1A, PRKCSH, PRKG1, PROS1, PSMB6, PSMB7, PSMD9, PTGR2, PTPN11, PTPN23, RAB1A, RAB7A, RAB8A, RDX, ROCK1, ROCK2, RPL12, RPLP0, RPS27L, RPS28, RTN3, RTN4, SEC22B, SEC23A, SEC24C, SEPTIN2, SERPINE2, SERPINH1, SLC25A4, SLC25A5, SNCA, SQSTM1, SRC, SSBP1, SUCLG1, SUMF2, TF, TIMP1, TPM4, TPR, TRAPPC3, TUBB4B, TUBB6, UBA1, UBE2L3, UBE2V1, UBE2V2, UBE2Z, UGP2, USO1, VAMP7, VAMP8, VAPA, VDAC1

Column: 41598_2024_51427_MOESM8_ESM.xlsx-1_Upreg_shMfn1TMZ_vs_shMfn1DMSO-Unnamed_10
Caption: Supplementary Dataset S4B
Genes (160): ACAA2, ACACA, ACADL, ACTC1, ACTG1, ACTN3, ACTN4, ACTR2, ADAMTS1, ADH5, AK1, ALDH2, AP1G1, AP1M1, AP2M1, ARHGDIA, ARHGDIB, ARPC1A, ASS1, ATP5F1B, ATP6V1B2, ATP6V1H, C1QBP, CAMK2D, CANX, CAPNS1, CAPZA1, CAPZB, CCL5, CHORDC1, CLTB, CLTC, CNBP, COX6B1, CP, CPE, CRKL, CRLF1, CTBP2, CTSB, CUL3, CUL4B, CUL5, DCTN3, DCXR, DPYSL2, DYNC1LI2, ECI1, ECM1, ENO3, ETFB, FLNA, FN1, FNTA, GBP2, GDI1, GFPT1, GIT1, GLO1, GNA11, GNAQ, GNB1, GNB2, GNS, GPD1, GRPEL1, GSN, GSTM1, GSTP1, GUSB, GYG1, HEXA, HEXB, HIBADH, HMOX1, HPRT1, HSD17B4, HSP90B1, HSPA5, HYOU1, IGFBP7, ISG15, KPNB1, L1CAM, LGALS3, LIF, LMNB2, MAPK14, MAPK9, MAPRE1, MASP1, MCAM, MDH2, MOV10, MSN, MTAP, NAPG, NCALD, NCBP1, NECAP2, NEDD4L, P4HB, PARK7, PHB2, PITPNB, PLAU, PLTP, PPIB, PPIH, PPP2R1A, PPP2R5D, PRDX1, PRELP, PRKACB, PRKAR1A, PRKCSH, PROS1, PSMB6, PSMB7, PSMD4, PSMD9, PTGR2, PTPN11, PTPN23, RAB1A, RAB38, RAB7A, ROCK1, ROCK2, RPL12, RPLP0, RTN4, SDHA, SEC24C, SEPTIN2, SERPINE2, SERPINH1, SLC25A4, SORD, SQSTM1, SRC, ST3GAL4, SUMF2, TF, TIGAR, TKT, TLN1, TPM3, TPM4, TPR, TRAPPC3, TUBA4A, TUBB2A, UBE2L3, UBE2V1, UBE2Z, VAMP8, VDAC1, VIM, WDR1

Column: 41598_2024_51427_MOESM8_ESM.xlsx-1_Upreg_shMfn1TMZ_vs_shMfn1DMSO-Unnamed_11
Caption: Supplementary Dataset S4B
Genes (134): ABCE1, ACACA, ACADL, ACTN1, ADAMTS4, AKR1A1, AKR1B1, ANXA2, AP2M1, ARHGDIA, ARHGDIB, ARPC1B, ARPC2, ATP6V1E1, ATP6V1H, B3GNT2, BLVRB, C1QBP, CANX, CAPN2, CAPZA1, CAPZA2, CAPZB, CLTB, CLTC, COX6B1, CPOX, CRKL, CTSD, CUL3, CUL4B, DCTN3, DPYSL2, DYNC1LI1, DYNC1LI2, ECI1, EPHX1, ETFB, EZR, FN1, FNTA, GBP2, GDI2, GFPT1, GIT1, GLO1, GLRX3, GNA11, GNAQ, GNB1, GNB2, GNPDA1, GNS, GOT2, GSTP1, GUSB, HEXA, HEXB, HPRT1, HSD17B4, HSP90B1, HSPA5, HYOU1, IDH3A, IL1RAP, ISG15, ITGA6, LCN2, M6PR, MAPK14, MAPRE1, MCAM, MDH2, MPRIP, MYDGF, MYH10, NEDD4L, PDIA6, PFKL, PGM1, PITPNB, PLTP, POMK, PPIA, PPIB, PPP2R1A, PPP2R5D, PRDX1, PRKACB, PRKAR1A, PRKCSH, PRKG1, PSMA3, PSMB6, PSMB7, PSMD9, PTPN11, RAB7A, RAB8A, RDX, ROCK1, ROCK2, RPL12, RPLP0, RPS27L, RTN4, SDHA, SEC22B, SEC23A, SEC24C, SERPINB6, SERPINH1, SLC25A4, SOD1, SRC, ST3GAL4, SUMF2, TIMP1, TLN1, TPM2, TPM3, TPR, TUBB3, TUBB4B, UBE2L3, UBE2V1, UBE2Z, USO1, VAMP7, VAPA, VCL, VDAC1, VIM, WDR1

Column: 41598_2024_51427_MOESM8_ESM.xlsx-1_Upreg_shMfn1TMZ_vs_shMfn1DMSO-Unnamed_12
Caption: Supplementary Dataset S4B
Genes (133): ABHD14B, ACP6, ALAD, ANXA2, AP1M1, AP1S1, AP2M1, APOD, ARHGDIB, ARPC1A, ARPC1B, ARPC2, ATP1B3, ATP6V1B2, ATP6V1E1, ATP6V1H, AXL, B3GNT2, C1QBP, CALR, CAPN2, CAPNS1, CAPZA1, CAPZA2, CAPZB, CASP8, CDC42, CLTB, CLTC, COX6B1, CP, CRKL, CTSB, CTSD, CTSO, CUL3, CXCL10, DBI, DCTN3, DYNC1LI1, DYNC1LI2, ECI1, ENO3, EPHX1, ERC2, ESD, FLNA, FNTA, GCLC, GFPT1, GIT1, GLO1, GNA11, GNAQ, GNB1, GNB2, GNS, GUSB, HEXA, HMOX1, HSPD1, IL1RAP, ISG15, KPNB1, LGALS3, LNPEP, M6PR, MAPK14, MAPRE1, MCAM, MOV10, MSN, MYH10, NANS, NAPG, NCAM1, NCBP1, NDRG1, NECTIN2, P4HB, PARK7, PDIA6, PGK1, PHB2, PKM, PPP2R1A, PPP2R5D, PRDX1, PRELP, PRKACB, PRKCSH, PROS1, PSMA3, PSMA4, PSMB5, PSMB6, PSMB7, PSMD4, PSMD9, PTPN11, RAB38, RAB7A, RAB8A, RDX, ROCK1, ROCK2, RPL12, RPL28, RPLP0, RPS27L, S100A10, SRC, SSBP1, ST3GAL4, SUCLG1, TBCD, TIMP2, TLN1, TPM1, TPM2, TPM4, TUBA4A, TUBB3, TUBB4B, UBE2L3, UBE2V1, UBE2Z, USO1, VCL, VDAC1, VDAC2, VIM, WDR1

Column: 41598_2024_51427_MOESM8_ESM.xlsx-1_Upreg_shMfn1TMZ_vs_shMfn1DMSO-Unnamed_13
Caption: Supplementary Dataset S4B
Genes (115): ACACA, ACTG1, ADAMTS1, ADH7, AK3, AKR1A1, ALDOC, AP2M1, ARPC1A, ARPC1B, ARPC5, ATP1B3, ATP6V1H, B3GNT2, CANX, CAPN2, CAPZA1, CAPZA2, CAPZB, CASP8, CDC42, CLASP1, CLTB, CLTC, CNBP, CNN2, CNPY3, COX6B1, CSRP1, CTSO, CUL3, DARS1, DYNC1LI1, DYNC1LI2, ENO3, ERC2, FARSA, FNTA, GIT1, GNA11, GNAQ, GNB1, GNB2, GNPDA1, GNS, GPD1, GYG1, HSD17B4, HSPD1, HSPE1, ISG15, ITGA6, L1CAM, LCN2, LGALS3, LMNB2, M6PR, MAPK14, MAPRE1, MASP1, MAT2B, MCAM, MSN, MYH10, NAPG, PARK7, PDIA6, PITPNB, PPM1F, PPP2R1A, PPP2R5D, PPT1, PRDX1, PRDX2, PRELP, PRKACB, PROS1, PSMA3, PSMA4, PSMB5, PSMB6, PSMB7, PSMD4, PSMD9, PTPN11, RAB7A, RAB8A, RDX, ROCK2, RPL28, RPLP0, RPS27L, SEC22B, SEC24C, SNX3, SNX9, SOD3, SRC, SUCLG1, TIMP1, TLN1, TPM1, TPM3, TPR, TUBA1C, TUBA4A, TUBB4B, UBE2L3, UBE2V1, UBE2Z, UGGT1, USO1, VCL, VDAC1, VIM

Column: 41598_2024_51427_MOESM8_ESM.xlsx-1_Upreg_shMfn1TMZ_vs_shMfn1DMSO-Unnamed_14
Caption: Supplementary Dataset S4B
Genes (97): ABHD14B, ACTN1, ADH5, AK3, AKR7A2, ALAD, AP1M1, AP1S1, AP2M1, ARHGDIA, ARPC1A, ARPC1B, ARPC5, ATOX1, ATP6V1E1, ATP6V1H, CAPZA2, CAPZB, CDC42, CLASP1, CLTB, CLTC, CNOT12, CTSD, DCTN3, DYNC1LI1, DYNC1LI2, ENO3, ERC2, EZR, FN1, GBP2, GCLM, GDI2, GMPPB, GNA11, GNB1, GNB2, GNPDA2, GNS, HEXA, HSD17B4, HSP90B1, KPNB1, MAPK14, MAPRE1, MCM7, MOV10, MSN, MTAP, NAGLU, NAPG, NCALD, NCAM1, NPLOC4, PAFAH1B2, PDIA6, PFKL, PFN1, PGM1, PLAU, PRELP, PRKACB, PRKAR1A, PRKCSH, PRKG1, PSMA3, PSMA4, PSMB5, PSMB6, PSMB7, PSMD4, PSMD9, PTPN11, RAB7A, RAB8A, RPL28, RPLP0, RPS27L, SDHA, SEC24C, SERPINH1, SORBS1, SQSTM1, SRC, TPM2, TUBA1C, TUBA4A, TUBB4B, TUBB6, TUFM, UBE2L3, UBE2V1, UGDH, USO1, VDAC1, VIM

Column: 41598_2024_51427_MOESM8_ESM.xlsx-1_Upreg_shMfn1TMZ_vs_shMfn1DMSO-Unnamed_15
Caption: Supplementary Dataset S4B
Genes (101): ABCE1, ACACA, ACTG1, ACTN4, ADAMTS4, AKR1B1, ALDH2, ANXA5, AP1G1, AP2M1, ARPC1A, ARPC1B, ARPC5, ATIC, ATP1B3, ATP6V1E1, CAPZA2, CASP8, CBR3, CDC42, CLASP1, CLTC, CNN2, CRKL, CTBP2, CTSD, CUL3, CUL5, CXCL10, DARS1, DBI, DYNC1LI1, DYNC1LI2, ENAH, ETFA, EZR, FLNA, GANAB, GCLC, GDI2, GNAQ, GNB1, GNS, GSTM5, GUSB, HMOX1, HSP90B1, IDH3A, IL1RAP, ISG15, KPNB1, L1CAM, LGALS1, LGALS3, MAPK14, MAPRE1, MASP1, MAT2B, MCAM, MCM7, MOV10, MSN, MYL12A, NAPG, NPLOC4, PDIA6, PKM, PLTP, POGLUT1, PPIA, PPP2R1A, PPP2R5D, PRKACB, PRKAR1A, PSMA3, PSMA4, PSMB1, PSMB5, PSMB6, PSMB7, PSMD4, PSMD9, RPLP0, RPS28, SEC24C, SLC25A4, SNX9, SOD1, SQSTM1, SRC, TF, TIMP2, TPM1, TPR, TUBA1C, TUBB4B, TUBB6, UGP2, USO1, VAMP7, VAMP8

Column: 41598_2024_51427_MOESM8_ESM.xlsx-1_Upreg_shMfn1TMZ_vs_shMfn1DMSO-Unnamed_16
Caption: Supplementary Dataset S4B
Genes (90): ABCF1, ACO1, ACTG1, ADAMTS4, ADH7, ALAD, AP1G1, AP1M1, ARPC1A, ARPC5, ATP1B3, C1QBP, CALR, CAPN2, CAPNS1, CAPZA1, CAPZA2, CAPZB, CDC42, CLASP1, CLTB, COX6B1, CRKL, CTSB, CUL3, DCTN3, DPYSL2, DYNC1LI2, ETFB, FKBP9, FN1, FNTA, GANAB, GIT1, GMPPB, GNB2, GNPDA1, GNS, HSD17B4, HSP90B1, HSPD1, ISG15, KPNB1, L1CAM, LMNB2, LTA4H, MAPK14, MAPRE1, MOV10, MSN, MYL6, NAGLU, NDRG1, NECTIN2, P4HB, PDIA6, PPIA, PPP2R1A, PRDX1, PRDX2, PRKACB, PRKAR1A, PSMA3, PSMA4, PSMB1, PSMB5, PSMB6, PSMB7, PSMD4, PSMD9, PTPN11, RAB8A, RCN1, RPL28, SOD1, SQSTM1, SRC, TBCD, TF, TIMP1, TKT, TOM1, TPR, TUBA4A, TUFM, UBA3, UBE2V1, UBE2Z, UGP2, VAPA

Column: 41598_2024_51427_MOESM8_ESM.xlsx-1_Upreg_shMfn1TMZ_vs_shMfn1DMSO-Unnamed_17
Caption: Supplementary Dataset S4B
Genes (81): ACTG1, ACTN1, ACTN4, ADH5, ALDH2, AP1G1, AP1M1, AP1S1, AP2M1, ARHGDIB, ARPC2, ARPC5, ATP6V1E1, CANX, CAP1, CAPZA1, CAPZB, CASP8, CCL5, CDC42, CLASP1, CLTB, COTL1, COX6B1, CP, CRKL, CTSB, DBI, DPYSL2, DYNC1LI1, ESD, EZR, FKBP9, GCLC, GMDS, GNB2, GNPDA2, ITGA6, KPNB1, LGALS1, LGALS9, MAPK14, MOV10, MPRIP, NAPG, NCALD, NECAP2, PGK1, PPIA, PPP2R1A, PPP2R5D, PRDX1, PRKACB, PSMA3, PSMA4, PSMB1, PSMB5, PSMB7, PSMD4, PSMD9, PTGR2, PTPN11, RIDA, RPL28, RPS27L, RPS28, SDHA, SEC22B, SEC24C, SORBS1, SRC, TOLLIP, TPR, TUBA4A, TUBB3, TUBB4B, TUBB6, UBE2V1, UBE2V2, VCL, VDAC2

Column: 41598_2024_51427_MOESM8_ESM.xlsx-1_Upreg_shMfn1TMZ_vs_shMfn1DMSO-Unnamed_18
Caption: Supplementary Dataset S4B
Genes (70): ACACA, ACTG1, ALDOC, ANXA1, AP1G1, AP1S1, AP2M1, BPNT1, CALD1, CALR, CAPZA1, CAPZA2, CAPZB, CCL5, CCN2, CHORDC1, CLASP1, CLTC, COX6B1, CP, DYNC1LI1, DYNC1LI2, FNTA, GNA11, GNB1, GNB2, HMOX1, HSPA5, IGFBP7, KPNB1, LGALS3, MAPK14, MAPK9, MYL12A, NAGLU, NCALD, NCAM1, NSF, P4HB, PAFAH1B2, PFN1, PGM2, PLAU, PPM1F, PPP2R1A, PPP2R5D, PRDX1, PRKACB, PRKAR1A, PSMA3, PSMA4, PSMB1, PSMB5, PSMB7, PSMD4, PSMD9, SOD1, ST3GAL4, TPR, TUBA1C, TUBA4A, TUBB4B, TUBB6, TUFM, UBA3, UBE2V1, UBE2Z, UGDH, VAMP7, VDAC1

Column: 41598_2024_51427_MOESM8_ESM.xlsx-1_Upreg_shMfn1TMZ_vs_shMfn1DMSO-Unnamed_19
Caption: Supplementary Dataset S4B
Genes (59): ACADL, ACTG1, ACTN1, ADAMTS1, AKR7A2, ANXA2, ANXA6, AP1S1, AP2M1, ARPC2, C1QBP, CALR, CAPZA2, CASP8, CDC42, CTSD, DYNC1LI2, FNTA, GCLM, GIT1, GNAQ, GNB1, GNB2, GNS, GUSB, GYG1, HMOX1, HSPE1, IDH3A, LMNB2, MANF, MAT2B, MYL6, NANS, NAPG, PDIA3, PPIA, PPM1F, PPP2R1A, PRKACB, PSMA3, PSMA4, PSMB1, PSMB5, PSMB7, PSMD4, PSMD9, RPS28, SEC22B, ST3GAL4, TIMP1, TKT, TOLLIP, TOM1, TPR, TUBA4A, TUBB3, TUBB6, UBE2V1

Column: 41598_2024_51427_MOESM8_ESM.xlsx-1_Upreg_shMfn1TMZ_vs_shMfn1DMSO-Unnamed_20
Caption: Supplementary Dataset S4B
Genes (59): ACP6, ACTG1, ACTR3, ALDH2, ANXA5, AP2M1, ATP6V1H, BIN1, C1QBP, CASP8, CDC42, COTL1, CRKL, CRLF1, CTSD, DYNC1LI1, FNTA, GANAB, GCLC, GCLM, GIT1, GNA11, GNB1, GNB2, GSTM5, GYG1, HMOX1, HPRT1, LGALS1, MAPRE1, MASP1, NAPG, P4HB, PAFAH1B2, PDIA3, PFKM, PGK1, PPP2R5D, PRKACB, PSMA3, PSMA4, PSMB1, PSMB5, PSMB6, PSMD4, RAB2B, RPS28, SEC22B, SOD1, SOD3, SQSTM1, ST3GAL4, TLN1, TPR, TUBB2A, TUBB3, UBA3, UGGT1, VAPA

Column: 41598_2024_51427_MOESM8_ESM.xlsx-1_Upreg_shMfn1TMZ_vs_shMfn1DMSO-Unnamed_21
Caption: Supplementary Dataset S4B
Genes (56): ACTR3, ALDOC, AP1S1, ARHGDIA, ASL, ATOX1, ATP6V1B2, ATP6V1H, CALD1, CAP1, CAPZB, CDC42, CLASP1, CTSD, CYB5R3, DYNC1LI2, FBXO2, FLNA, FN1, FNTA, GCLM, GIT1, GNA11, HMOX1, HSP90B1, HSPA5, LTA4H, MTAP, MYL6, NSF, PACSIN2, PFKP, PFN1, PGK1, PPIB, PPP2R1A, PRKG1, PSMA3, PSMA4, PSMB1, PSMB5, PSMD4, RAB8A, RPL28, SDHA, SEC22B, SEC24C, SLC25A5, SQSTM1, TF, TPM4, TPR, UBE2V1, UBE2V2, VAPA, VCL

Column: 41598_2024_51427_MOESM8_ESM.xlsx-1_Upreg_shMfn1TMZ_vs_shMfn1DMSO-Unnamed_22
Caption: Supplementary Dataset S4B
Genes (55): ACTR2, ANLN, ANXA6, AP1G1, AP2M1, APOD, ARHGDIB, ARPC2, ATP6V1B2, ATP6V1H, BLVRB, CANX, CAP1, CAPZB, CKB, CLASP1, COX6B1, CTSB, CUL4B, DKC1, ERC2, FBXO2, FLNA, FNTA, GNB1, GUSB, LGALS9, LYPLA2, MAPRE1, MYL6, PDIA3, PDIA6, PGM1, PGM2, PLAU, PPIA, PPP2R1A, PRDX1, PRKACB, PSMA3, PSMA4, PSMB1, PSMD4, PSMD9, PTPN11, SEC24C, SNX9, SQSTM1, TF, TIMP1, TKT, TPM3, TPM4, UGP2, VIM

Column: 41598_2024_51427_MOESM8_ESM.xlsx-1_Upreg_shMfn1TMZ_vs_shMfn1DMSO-Unnamed_23
Caption: Supplementary Dataset S4B
Genes (56): ACTC1, ACTN4, ACTR2, ALDH2, AP1G1, AP1M1, AP2M1, ARPC2, ATP1B3, ATP6V1E1, BLVRB, BPNT1, CAPZB, CBR1, CCL5, CKM, CLASP1, CTSB, CTSD, FLNA, FNTA, GNB2, GYG1, KPNB1, LNPEP, LYPLA2, MYH10, NCAM1, NCBP1, NEK9, PACSIN2, PDIA3, PFKM, PGLS, PLA2G15, PPP2R1A, PRKACB, PRKAR1A, PRKG1, PSMB1, PSMB5, PSMB7, SLC25A4, SLC25A5, SOD1, SQSTM1, TAGLN2, TIMP2, TKT, TPR, TRAPPC3, TUBA4A, TUBB3, UBE2V2, VAMP7, VIM

Column: 41598_2024_51427_MOESM8_ESM.xlsx-1_Upreg_shMfn1TMZ_vs_shMfn1DMSO-Unnamed_24
Caption: Supplementary Dataset S4B
Genes (47): ACTR2, ADAMTS1, AP1S1, AP2M1, ATP1B3, ATP6V1E1, AXL, CAP1, CAPZB, CKB, CNOT12, CTSB, ESD, FBXO2, GCLC, GFPT1, GOT2, GUSB, MAPK14, MTAP, NCAM1, NCBP1, PACSIN2, PFKP, PGM1, PPIA, PPP2R1A, PPP2R5D, PRKACB, PRKG1, PSMA4, PSMB1, PSMB5, PSMD4, PTGR2, RAB8A, ST3GAL4, TIMP1, TKT, TLN1, TOM1, TPM3, TPR, TUBB3, TUFM, UBA3, VAMP8

Column: 41598_2024_51427_MOESM8_ESM.xlsx-1_Upreg_shMfn1TMZ_vs_shMfn1DMSO-Unnamed_25
Caption: Supplementary Dataset S4B
Genes (43): ACTR2, AP1S1, ATP6V1B2, C1QBP, CCN2, CLASP1, CNOT12, COTL1, DYNC1LI1, ENAH, FAH, FLNA, FN1, GIT1, GNB1, GYG1, HMOX1, KPNB1, MASP1, MYH10, NCBP1, PFN1, PPP2R5D, PRKACB, PRKAR1A, PSMA3, PSMB1, PSMD4, RAB7A, RPL28, S100A10, SLC25A4, SNX9, SUMF2, TIMP1, TLN1, TUBA4A, TUBB4B, TUFM, TXLNA, UBA1, VCL, VDAC2

Column: 41598_2024_51427_MOESM8_ESM.xlsx-1_Upreg_shMfn1TMZ_vs_shMfn1DMSO-Unnamed_26
Caption: Supplementary Dataset S4B
Genes (41): ANXA2, AP1M1, AP2M1, ARHGDIA, ATP6V1H, BPNT1, CANX, CAP1, CCN2, DARS1, DPYSL2, DYNC1LI1, DYNC1LI2, ENAH, GIT1, GPD1, GYG1, HADHB, MANF, MAPRE1, MSN, MYL6, NANS, NCAM1, NEK9, NPLOC4, PFN1, PGM2, PLTP, PPIH, PSMA4, RPL28, SNX9, SQSTM1, TIGAR, TIMP1, TLN1, TUBA4A, UBE2V1, VAMP8, VCL

Column: 41598_2024_51427_MOESM8_ESM.xlsx-1_Upreg_shMfn1TMZ_vs_shMfn1DMSO-Unnamed_27
Caption: Supplementary Dataset S4B
Genes (40): ANGPT2, AP2M1, ARHGDIB, ASS1, ATP6V1A, ATP6V1E1, CANX, CAPZA1, CLASP1, DYNC1LI1, DYNC1LI2, ENAH, GCLM, KPNB1, LGALS9, MAPRE1, MYL6, NCBP1, PDIA3, PGM1, PLA2G15, PPIA, PPP2R5D, PRKACB, PRKAR1A, PSMA3, PSMA4, PSMB1, PTPN11, RAB8A, RPL28, SEC24C, SERPINB6, SOD1, SQSTM1, TIGAR, TLN1, UBE2V1, UBE2V2, VDAC2

Column: 41598_2024_51427_MOESM8_ESM.xlsx-1_Upreg_shMfn1TMZ_vs_shMfn1DMSO-Unnamed_28
Caption: Supplementary Dataset S4B
Genes (43): ABCF1, ACTR3, ANXA1, ANXA2, AP1M1, AP2M1, ATP6V1A, ATP6V1E1, BLVRB, CAMK2D, CANX, CKB, CLASP1, DYNC1LI1, DYNC1LI2, FBXO2, GSTM5, GUSB, HPRT1, MAPK14, MDH1, MYH10, NCAM1, NCBP1, NSF, PPP2R5D, PRKACB, PRKG1, PSMA3, PSMA4, PTPN11, QDPR, RAB8A, RPL28, SQSTM1, TF, TUBB4B, UBE2V2, VAMP8, VAPA, VCL, VDAC1, VDAC2

Column: 41598_2024_51427_MOESM8_ESM.xlsx-1_Upreg_shMfn1TMZ_vs_shMfn1DMSO-Unnamed_29
Caption: Supplementary Dataset S4B
Genes (36): ACTR3, ANXA2, AP1M1, AP2M1, BCAP31, CAMK2D, CAPZA2, CBR3, CLASP1, CNPY3, COX6B1, DYNC1LI1, DYNC1LI2, GLRX3, GNAQ, GPD1, GSTP1, HSPA5, MAPK14, MTAP, P4HB, PDIA3, PKLR, PPIA, PRKACB, PSMA3, PSMA4, PTPN11, RAB38, SUCLG1, TLN1, TUBA4A, UBA3, UBE2V1, VCL, VIM

Column: 41598_2024_51427_MOESM8_ESM.xlsx-1_Upreg_shMfn1TMZ_vs_shMfn1DMSO-Unnamed_30
Caption: Supplementary Dataset S4B
Genes (34): ACTN1, ACTR2, ACTR3, ATP1B3, CALR, COX6B1, CTSD, DYNC1LI1, EZR, FN1, GCLM, GIT1, GNB2, GSTP1, GYG1, HPRT1, KPNB1, MAPK14, MASP1, MDH2, MOV10, MYH10, NSF, PKM, PPT1, PRKAR1A, PSMA3, PSMA4, RAB2B, RPL12, RPS28, TLN1, UBA1, VDAC1

Column: 41598_2024_51427_MOESM8_ESM.xlsx-1_Upreg_shMfn1TMZ_vs_shMfn1DMSO-Unnamed_31
Caption: Supplementary Dataset S4B
Genes (33): ALDOC, ANXA5, AP2M1, CALR, CAMK2D, CANX, COX6B1, CP, CTSD, CUL3, DCXR, DYNC1LI2, EZR, FBXO2, FKBP9, GNB1, LIF, MOV10, NSF, PFN1, PRKAR1A, PSMA3, PSMA4, RAB7A, RPL12, RPL28, SEC22B, SEC24C, TKT, TLN1, TPM4, TRAPPC3, TUBB2A

Column: 41598_2024_51427_MOESM8_ESM.xlsx-1_Upreg_shMfn1TMZ_vs_shMfn1DMSO-Unnamed_32
Caption: Supplementary Dataset S4B
Genes (28): ACTR2, CANX, CUL3, CUL5, DCTN3, FN1, GIT1, GOT2, KPNB1, MAPRE1, MOV10, MSN, MTAP, PDIA6, PFN1, PGM1, PPIA, PRKG1, PSMA3, PSMA4, RPL28, SEC24C, SQSTM1, TAGLN2, TLN1, TPM3, TRAPPC3, UBE2V1

Column: 41598_2024_51427_MOESM8_ESM.xlsx-1_Upreg_shMfn1TMZ_vs_shMfn1DMSO-Unnamed_33
Caption: Supplementary Dataset S4B
Genes (28): ACTR2, AKR1A1, CLASP1, CTSB, DCTN3, GIT1, GLO1, GNPDA1, HSP90B1, KPNB1, M6PR, MASP1, MCAM, PAFAH1B2, PFN1, PSMA3, PSMA4, PTPN11, RPL28, RPS27L, SEC22B, SQSTM1, SUMF2, TF, TUBB2A, TXLNA, UBE2V2, YAP1

Column: 41598_2024_51427_MOESM8_ESM.xlsx-1_Upreg_shMfn1TMZ_vs_shMfn1DMSO-Unnamed_34
Caption: Supplementary Dataset S4B
Genes (25): ACTN1, ACTR3, AK1, ATP1B3, CUL5, DYNC1LI1, GNPDA1, HSP90B1, KPNB1, LNPEP, M6PR, PPIA, PPP2R5D, PSMA4, PSMB6, ROCK1, RPS27L, SEC24C, SLC25A5, SORD, TLN1, UBE2V1, UBE2V2, VCL, YAP1

Column: 41598_2024_51427_MOESM8_ESM.xlsx-1_Upreg_shMfn1TMZ_vs_shMfn1DMSO-Unnamed_35
Caption: Supplementary Dataset S4B
Genes (25): ACTR2, ADH7, ARPC5, CAP1, CDC42, CUL3, DKC1, DYNC1LI2, GNPDA1, HSP90B1, KPNB1, LNPEP, MAPK14, MAPRE1, PPIA, PPP2R5D, PRKAR1A, PSMB6, ROCK1, RPL28, SEC22B, SRC, UBE2V1, VASP, VCL

Column: 41598_2024_51427_MOESM8_ESM.xlsx-1_Upreg_shMfn1TMZ_vs_shMfn1DMSO-Unnamed_36
Caption: Supplementary Dataset S4B
Genes (24): ACTN4, ACTR2, ANXA1, ARPC5, CAP1, CNN2, GNB2, GNS, HSP90B1, KPNB1, MASP1, PFKL, PPIA, PRDX2, PSMA3, PSMB6, RAB7A, ROCK2, SLC25A4, SOD1, SRC, UBE2V2, VAMP8, VCL

Column: 41598_2024_51427_MOESM8_ESM.xlsx-1_Upreg_shMfn1TMZ_vs_shMfn1DMSO-Unnamed_37
Caption: Supplementary Dataset S4B
Genes (23): ADH5, ANXA2, CSTB, CTBP2, CXCL10, DYNC1LI1, GNB1, L1CAM, LYPLA2, MAPK14, MAPRE1, PKM, PPIA, PRDX2, PSMB7, RAB7A, RCN1, ROCK2, RPL12, SNX3, SQSTM1, TPM4, VAMP8

Column: 41598_2024_51427_MOESM8_ESM.xlsx-1_Upreg_shMfn1TMZ_vs_shMfn1DMSO-Unnamed_38
Caption: Supplementary Dataset S4B
Genes (22): ACACA, ACTR2, CUL5, DYNC1LI1, DYNC1LI2, GNPDA1, HSPE1, KPNB1, LCN2, MAPK14, MAPK9, MTAP, NCBP1, PDXK, PPIA, PPP2R5D, PSMB7, RPL12, RPS27L, SEC23A, TPR, TUBB2A

Column: 41598_2024_51427_MOESM8_ESM.xlsx-1_Upreg_shMfn1TMZ_vs_shMfn1DMSO-Unnamed_39
Caption: Supplementary Dataset S4B
Genes (22): ATP6V1B2, CNPY3, CUL3, CUL5, DYNC1LI1, DYNC1LI2, GNPDA2, KPNB1, LDHB, MAPK9, MYL12A, NCBP1, NECAP2, PSMA3, PSMA4, PSMB5, RAB7A, ROCK1, RPS27L, ST3GAL4, TPM3, TUBA4A

Column: 41598_2024_51427_MOESM8_ESM.xlsx-1_Upreg_shMfn1TMZ_vs_shMfn1DMSO-Unnamed_40
Caption: Supplementary Dataset S4B
Genes (22): ACTN1, ANLN, CANX, CCL5, GSTP1, IGFBP7, LDHA, MAN2B2, MYL12A, NECAP2, NEDD4L, PRDX1, PSMA4, PSMB5, PSMB6, RDX, SEC23A, SERPINB6, SRC, TF, VCL, VDAC2

Column: 41598_2024_51427_MOESM8_ESM.xlsx-1_Upreg_shMfn1TMZ_vs_shMfn1DMSO-Unnamed_41
Caption: Supplementary Dataset S4B
Genes (20): ACO1, ATP6V1A, B3GNT2, CDC42, CUL3, CUL5, CYB5R3, DYNC1LI2, GNS, MANF, MSN, PPP2R5D, PRDX1, PSMB1, PSMB6, TF, TRAPPC3, UBE2V2, VAMP7, VAMP8

Column: 41598_2024_51427_MOESM8_ESM.xlsx-1_Upreg_shMfn1TMZ_vs_shMfn1DMSO-Unnamed_42
Caption: Supplementary Dataset S4B
Genes (20): ACACA, ALDOC, ARPC2, CDC42, CNN2, CUL5, DCTN3, DYNC1LI1, FUCA2, MYL6, PSMB1, PSMB7, PTPN11, ROCK1, SOD1, TPR, TXLNA, VAMP7, VDAC1, VDAC2

Column: 41598_2024_51427_MOESM8_ESM.xlsx-1_Upreg_shMfn1TMZ_vs_shMfn1DMSO-Unnamed_43
Caption: Supplementary Dataset S4B
Genes (22): ACTC1, ARPC2, ARPC5, B3GNT2, BIN1, CUL3, DYNC1LI2, ESD, GFPT1, HMOX1, MAN2B1, NEDD4L, P4HB, PRDX2, PSMA3, PSMB5, PSMB7, SERPINH1, SRC, TF, TOLLIP, TPR

Column: 41598_2024_51427_MOESM8_ESM.xlsx-1_Upreg_shMfn1TMZ_vs_shMfn1DMSO-Unnamed_44
Caption: Supplementary Dataset S4B
Genes (22): ARPC2, BIN1, CAPZA1, CYB5R3, FLNA, FN1, HMOX1, L1CAM, MYL6, NEDD4L, PRDX1, PRKAR1A, PSMA4, PSMB1, PSMB5, PSMB6, RAB38, ROCK2, SERPINH1, SLC25A5, ST3GAL4, TKT

Column: 41598_2024_51427_MOESM8_ESM.xlsx-1_Upreg_shMfn1TMZ_vs_shMfn1DMSO-Unnamed_45
Caption: Supplementary Dataset S4B
Genes (20): ATP6V1H, CANX, CAPZA1, CAPZA2, CDC42, GNS, HMOX1, MAPK14, NCAM1, PFKM, PGK1, PKM, PSMA3, PSMB1, RPL12, SLC25A4, TBCD, TPR, VDAC1, VIM

Column: 41598_2024_51427_MOESM8_ESM.xlsx-1_Upreg_shMfn1TMZ_vs_shMfn1DMSO-Unnamed_46
Caption: Supplementary Dataset S4B
Genes (22): ATP6V1B2, ATP6V1H, CAPZA2, CP, CUL3, ENAH, GBP2, GNAQ, HMOX1, HSP90B1, IGFBP7, LCN2, LTA4H, MYH10, NCAM1, PFKP, PFN1, PSMA4, PSMB7, RAB38, SEC22B, ST3GAL4

Column: 41598_2024_51427_MOESM8_ESM.xlsx-1_Upreg_shMfn1TMZ_vs_shMfn1DMSO-Unnamed_47
Caption: Supplementary Dataset S4B
Genes (21): AGA, ALDOC, ASL, CLASP1, CNN2, FN1, GNB2, HSPA5, HYOU1, IGFBP7, MAPRE1, MYH10, MYL6, NEDD4L, P4HB, PGK1, PRKAR1A, PSMB5, SEC22B, SQSTM1, TF

Column: 41598_2024_51427_MOESM8_ESM.xlsx-1_Upreg_shMfn1TMZ_vs_shMfn1DMSO-Unnamed_48
Caption: Supplementary Dataset S4B
Genes (19): ATP6V1B2, CAPZA2, CLASP1, CYB5R3, GFPT1, HMOX1, HSPA5, LIF, LTA4H, PSMA3, PSMB1, RAB38, RAB7A, RPS27L, RPS28, S100A11, SEC24C, UBE2V1, VASP

Column: 41598_2024_51427_MOESM8_ESM.xlsx-1_Upreg_shMfn1TMZ_vs_shMfn1DMSO-Unnamed_49
Caption: Supplementary Dataset S4B
Genes (19): AP1M1, ATP6V1H, CALR, GFPT1, GNB1, GSTM2, HSD17B4, MAPK14, MASP1, MSN, NPLOC4, PAFAH1B2, RAB1A, RDX, RPS28, TLN1, TPR, VASP, VIM

Column: 41598_2024_51427_MOESM8_ESM.xlsx-1_Upreg_shMfn1TMZ_vs_shMfn1DMSO-Unnamed_50
Caption: Supplementary Dataset S4B
Genes (20): AP1M1, GNAQ, GSTM1, HMOX1, ITGA6, MAPK14, MASP1, MSN, PFN1, PKLR, PPIA, PSMA4, PSMB6, PTPN11, RAB7A, SEC23A, SOD3, SQSTM1, VASP, VAT1

Column: 41598_2024_51427_MOESM8_ESM.xlsx-1_Upreg_shMfn1TMZ_vs_shMfn1DMSO-Unnamed_51
Caption: Supplementary Dataset S4B
Genes (19): ARPC2, ATOX1, ATP6V1H, CDC42, CUL5, GFPT1, GNB2, GOT2, GSN, HSPA5, ISG15, MAPRE1, PAFAH1B2, PPIA, PTPN11, RDX, SEC22B, SOD3, TAGLN2

Column: 41598_2024_51427_MOESM8_ESM.xlsx-1_Upreg_shMfn1TMZ_vs_shMfn1DMSO-Unnamed_52
Caption: Supplementary Dataset S4B
Genes (18): ARPC5, ATOX1, CRLF1, CUL3, EPHX1, FN1, FUCA2, GNB1, KPNB1, LNPEP, LTA4H, MAPK14, MSN, PSMB7, SEC24C, SOD1, SQSTM1, TLN1

Column: 41598_2024_51427_MOESM8_ESM.xlsx-1_Upreg_shMfn1TMZ_vs_shMfn1DMSO-Unnamed_53
Caption: Supplementary Dataset S4B
Genes (15): ARPC5, EZR, GANAB, L1CAM, MOV10, MSN, PAFAH1B2, PFN1, PTPN11, QDPR, S100A11, SOD1, UBA3, USO1, VCL

Column: 41598_2024_51427_MOESM8_ESM.xlsx-1_Upreg_shMfn1TMZ_vs_shMfn1DMSO-Unnamed_54
Caption: Supplementary Dataset S4B
Genes (15): AP1M1, ARPC5, CAPZA1, CPE, CXCL10, DCTN3, ISG15, MAPK14, MOV10, PFN1, PPIA, PSMB5, RAB7A, RPS28, TUBB4B

Column: 41598_2024_51427_MOESM8_ESM.xlsx-1_Upreg_shMfn1TMZ_vs_shMfn1DMSO-Unnamed_55
Caption: Supplementary Dataset S4B
Genes (15): ARPC5, ATP6V1A, CAPZA2, GCLC, L1CAM, MAPK14, MAT2B, PSMB1, RPL28, RPS28, TOLLIP, UBA1, VASP, VCL, YAP1

Column: 41598_2024_51427_MOESM8_ESM.xlsx-1_Upreg_shMfn1TMZ_vs_shMfn1DMSO-Unnamed_56
Caption: Supplementary Dataset S4B
Genes (15): ARPC2, ATP6V1A, CALR, CAPZA1, CP, CPPED1, CSTB, GCLC, MAN2B2, MAPK14, NAPG, NPLOC4, TPR, UBA3, VAT1

Column: 41598_2024_51427_MOESM8_ESM.xlsx-1_Upreg_shMfn1TMZ_vs_shMfn1DMSO-Unnamed_57
Caption: Supplementary Dataset S4B
Genes (13): CAMK2D, CAPZA1, FARSA, GNAQ, HSP90B1, HSPA5, LCN2, NPLOC4, PDXK, PFKL, RPS28, ST3GAL4, UBA1

Column: 41598_2024_51427_MOESM8_ESM.xlsx-1_Upreg_shMfn1TMZ_vs_shMfn1DMSO-Unnamed_58
Caption: Supplementary Dataset S4B
Genes (14): ARPC2, CALR, CAPZA1, CAPZA2, CTBP2, FUCA2, GCLC, GNB2, GNPDA1, PGK1, PRKCSH, PSMB6, ROCK1, UBA3

Column: 41598_2024_51427_MOESM8_ESM.xlsx-1_Upreg_shMfn1TMZ_vs_shMfn1DMSO-Unnamed_59
Caption: Supplementary Dataset S4B
Genes (13): ARPC2, CAPZA2, CUL5, FN1, GNB1, HMOX1, HYOU1, P4HB, RPLP0, SEC24C, SNX3, SRC, VAPA

Column: 41598_2024_51427_MOESM8_ESM.xlsx-1_Upreg_shMfn1TMZ_vs_shMfn1DMSO-Unnamed_60
Caption: Supplementary Dataset S4B
Genes (13): ATP6V1H, ETFB, GNB2, GSTP1, HYOU1, LIF, NECTIN2, P4HB, PPT1, PSMB7, ROCK1, TOLLIP, VIM

Column: 41598_2024_51427_MOESM8_ESM.xlsx-1_Upreg_shMfn1TMZ_vs_shMfn1DMSO-Unnamed_61
Caption: Supplementary Dataset S4B
Genes (12): ABCE1, AP1M1, CALR, GANAB, GNB1, GNS, LMNB2, MAN2B1, MSN, P4HB, QPCT, SRC

Column: 41598_2024_51427_MOESM8_ESM.xlsx-1_Upreg_shMfn1TMZ_vs_shMfn1DMSO-Unnamed_62
Caption: Supplementary Dataset S4B
Genes (10): ADAMTS4, CALR, CNBP, CRLF1, GCLM, HSP90B1, LCN2, LNPEP, PSMB5, ROCK2

Column: 41598_2024_51427_MOESM8_ESM.xlsx-1_Upreg_shMfn1TMZ_vs_shMfn1DMSO-Unnamed_63
Caption: Supplementary Dataset S4B
Genes (9): CUL3, GCLM, GMDS, GMPPB, GSTM5, ISG15, MAN2B1, PSMB6, PTPN11

Column: 41598_2024_51427_MOESM8_ESM.xlsx-1_Upreg_shMfn1TMZ_vs_shMfn1DMSO-Unnamed_64
Caption: Supplementary Dataset S4B
Genes (8): ARPC5, CDC42, ISG15, NEDD4L, PRKCSH, PSMB1, TINAGL1, TUBA1C

Column: 41598_2024_51427_MOESM8_ESM.xlsx-1_Upreg_shMfn1TMZ_vs_shMfn1DMSO-Unnamed_65
Caption: Supplementary Dataset S4B
Genes (8): ADH7, ARPC5, CAPZB, CNN2, CXCL10, HEXB, HIBADH, TPR

Column: 41598_2024_51427_MOESM8_ESM.xlsx-1_Upreg_shMfn1TMZ_vs_shMfn1DMSO-Unnamed_66
Caption: Supplementary Dataset S4B
Genes (8): ADAMTS1, ARPC1B, ARPC2, MAPK14, PRKCSH, PSMB7, RTN4, ST3GAL4

Column: 41598_2024_51427_MOESM8_ESM.xlsx-1_Upreg_shMfn1TMZ_vs_shMfn1DMSO-Unnamed_67
Caption: Supplementary Dataset S4B
Genes (8): GBE1, HEXB, IGFBP7, MAPK9, PSMB6, RPS28, TIMP1, TOLLIP

Column: 41598_2024_51427_MOESM8_ESM.xlsx-1_Upreg_shMfn1TMZ_vs_shMfn1DMSO-Unnamed_68
Caption: Supplementary Dataset S4B
Genes (8): ARPC1A, ARPC2, CDC42, CYB5R3, GBE1, LCN2, NANS, UGGT1

Column: 41598_2024_51427_MOESM8_ESM.xlsx-1_Upreg_shMfn1TMZ_vs_shMfn1DMSO-Unnamed_69
Caption: Supplementary Dataset S4B
Genes (8): CLTC, CTSD, GNB2, HEXA, PSMB5, SNX3, TRAPPC3, UBA3

Column: 41598_2024_51427_MOESM8_ESM.xlsx-1_Upreg_shMfn1TMZ_vs_shMfn1DMSO-Unnamed_70
Caption: Supplementary Dataset S4B
Genes (8): FUCA2, GNB1, HEXA, PSMB1, PSMB7, RAB8A, RPLP0, UBA1

Column: 41598_2024_51427_MOESM8_ESM.xlsx-1_Upreg_shMfn1TMZ_vs_shMfn1DMSO-Unnamed_71
Caption: Supplementary Dataset S4B
Genes (8): AKR1B1, CALR, EIF5B, GFPT1, HMOX1, MAN2B1, PSMB5, RPLP0

Column: 41598_2024_51427_MOESM8_ESM.xlsx-1_Upreg_shMfn1TMZ_vs_shMfn1DMSO-Unnamed_72
Caption: Supplementary Dataset S4B
Genes (8): ADAMTS4, ATP6V1H, CALR, CCL5, ETFA, FN1, SEC24C, SUMF2

Column: 41598_2024_51427_MOESM8_ESM.xlsx-1_Upreg_shMfn1TMZ_vs_shMfn1DMSO-Unnamed_73
Caption: Supplementary Dataset S4B
Genes (7): ATIC, DARS1, DBI, GNA11, LTA4H, TINAGL1, TUBB4B

Column: 41598_2024_51427_MOESM8_ESM.xlsx-1_Upreg_shMfn1TMZ_vs_shMfn1DMSO-Unnamed_74
Caption: Supplementary Dataset S4B
Genes (7): AGA, CASP8, CP, ETFB, PRKCSH, PSMA3, PSMB1

Column: 41598_2024_51427_MOESM8_ESM.xlsx-1_Upreg_shMfn1TMZ_vs_shMfn1DMSO-Unnamed_75
Caption: Supplementary Dataset S4B
Genes (7): ALAD, AP1G1, HEXB, RCN1, S100A11, ST3GAL4, TF

Column: 41598_2024_51427_MOESM8_ESM.xlsx-1_Upreg_shMfn1TMZ_vs_shMfn1DMSO-Unnamed_76
Caption: Supplementary Dataset S4B
Genes (7): ADAMTS1, AP1M1, ARPC1B, ATIC, FLNA, NPLOC4, TUBB2A

Column: 41598_2024_51427_MOESM8_ESM.xlsx-1_Upreg_shMfn1TMZ_vs_shMfn1DMSO-Unnamed_77
Caption: Supplementary Dataset S4B
Genes (7): ARPC1A, ATP6V1H, C1QBP, CAPZA1, IMPA1, PSMA4, VAT1

Column: 41598_2024_51427_MOESM8_ESM.xlsx-1_Upreg_shMfn1TMZ_vs_shMfn1DMSO-Unnamed_78
Caption: Supplementary Dataset S4B
Genes (7): ACADL, APOD, CANX, CAPZA2, CLTC, ERC2, GSN

Column: 41598_2024_51427_MOESM8_ESM.xlsx-1_Upreg_shMfn1TMZ_vs_shMfn1DMSO-Unnamed_79
Caption: Supplementary Dataset S4B
Genes (7): ALDH2, B3GNT2, FUCA2, GUSB, NCAM1, RPLP0, UBA3

Column: 41598_2024_51427_MOESM8_ESM.xlsx-1_Upreg_shMfn1TMZ_vs_shMfn1DMSO-Unnamed_80
Caption: Supplementary Dataset S4B
Genes (7): ACP6, CKB, GDI2, PGM1, POMK, PTPN11, SEC22B
